Paper: PMC8558372
Gene lists read by software from the paper's tables and supplementary files (Rummagene). Names were converted to human gene symbols, whatever the organism studied; row order is not kept.

Column: Table5.DOCX-0-protein_name
Caption: Click here for additional data file
Genes (162): KCNE1, PCDH15, DNAJC19, OTOF, PEX26, ENPP1, ANKRD11, USH1C, ANOS1, FLNB, PDZD7, CREBBP, NOG, LOC102723475, KCNH2, MET, GJC3, EDN3, OTOG, SYNE4, ALG11, ATP1A3, ESRRB, SLC26A4, EDNRB, SCN5A, TJP2, PLS1, MAN2B1, RSPO1, MYO7A, TMIE, MITF, FGFR3, LZTR1, USH1G, BTD, XYLT2, USH2A, ACVR1, MSL3, OTOA, ALMS1, TRIOBP, TMC1, SOST, LOXHD1, COL11A1, FGF3, MARVELD2, PNPLA2, MYH9, RIPOR2, GJB4, KCNJ10, POU4F3, COL4A4, LMX1A, ERCC8, TIMCC, MYO3A, NEFL, POLR1D, CRYM, POU3F4, GJB3, SLC4A11, KCNQ1, TCOF1, TXNL4A, SLC52A2, CDC14A, SUCLG1, COL11A2, MYO15A, TECTA, PTPRQ, SLC52A3, ADGRV1, CEP78, SLC26A5, TMPRSS3, DIAPH1, EYA1, STRC, HARS2, GJB6, SLC17A8, RS1, P2RX2, ACTG1, PAX3, COL2A1, MYH14, COL4A5, OPA1, KCNQ4, PJVK, ILDR1, CHD4, DSPP, SLC12A2, GJB2, ELMOD3, ATP6V1B1, ASNS, COCH, ESPN, SERPINB6, SOX10, NDP, WHRN, CLDN14, RMND1, KARS1, RDX, PRPH2, GRXCR1, GPSM2, TBL1X, OTOGL, GIPC3, NLRP3, LHFPL5, CHD7, CD164, BSND, PTPN11, ABL1, SH3TC2, EYA4, TBC1D24, COL4A3, SLC19A2, CEACAM16, SMPX, POLG, FRAS1, ABHD12, PRPS1, GRID2, SIX1, CABP2, LRTOMT, RP1L1, COL1A1, ZBTB20, GRHL2, PAX2, MYO6, LAMA5, CDH23, NDRG1, MYO1A, AIFM1, EFTUD2, SLC29A3, BDP1, WFS1, NEUROG1, CIB2, ABCC1

Column: Table4.XLSX-Table_S3-Symbol
Caption: Click here for additional data file
Genes (150): MYO7A, ESPN, HARS2, COCH, KCNQ1, FGFR3, TMPRSS3, MYH9, PCDH15, ATP6V1B1, TIMCC, RP1L1, NDP, DSPP, PNPLA2, CDC14A, TMIE, SCN5A, CHD7, FRAS1, MITF, CDH23, PRPS1, TXNL4A, KARS1, CABP2, COL11A2, AIFM1, COL4A5, COL4A4, KCNQ4, MSL3, EYA4, KCNJ10, SMPX, TBL1X, NOG, RSPO1, CEACAM16, OTOF, TCOF1, ANKRD11, DNAJC19, XYLT2, ACVR1, EDNRB, FLNB, ERCC8, MYO6, OPA1, MYH14, GJB3, CRYM, P2RX2, TJP2, GRHL2, POU3F4, SLC26A5, CD164, LHFPL5, BDP1, PRPH2, SLC26A4, ESRRB, PAX3, SLC29A3, MET, CLDN14, NLRP3, SLC4A11, GRID2, MYO1A, USH1C, USH1G, ALMS1, USH2A, EFTUD2, CHD4, LZTR1, GJC3, SLC12A2, SOST, MYO3A, PTPRQ, COL4A3, CEP78, SUCLG1, SLC52A3, RMND1, GJB4, LMX1A, LAMA5, ALG11, COL1A1, NEUROG1, CIB2, PAX2, RS1, OTOG, COL2A1, STRC, ABCC1, SLC52A2, MARVELD2, BTD, ABL1, GPSM2, KCNE1, TECTA, SOX10, SH3TC2, PLS1, COL11A1, NDRG1, ACTG1, ZBTB20, ENPP1, TMC1, CREBBP, WHRN, GJB2, OTOA, RDX, SIX1, BSND, POU4F3, WFS1, POLG, ABHD12, ASNS, SLC17A8, EDN3, ATP1A3, GRXCR1, TBC1D24, PTPN11, POLR1D, FGF3, ILDR1, ELMOD3, MAN2B1, SLC19A2, NEFL, KCNH2, EYA1, TRIOBP, SYNE4, GJB6, PEX26, GIPC3

Column: Table3.XLSX-156_HL-causing_Genes-Gene_Symbol
Caption: Click here for additional data file
Genes (154): TSPEAR, USH2A, LMX1A, REST, NDP, TMIE, TMC1, USH1C, USH1G, PJVK, EPS8L2, POU3F4, COL9A1, GRXCR2, CABP2, COL9A2, GJB3, TMPRSS3, CLRN2, CIB2, SMPX, COL4A5, PTPRQ, POLR1C, OSBPL2, SOX10, NARS2, MYO6, EPS8, MITF, CHD7, CCDC50, GRXCR1, MET, COL4A3, HOMER2, GJB6, ELMOD3, OTOGL, BDP1, DIAPH1, ESPN, ROR1, POU4F3, KCNJ10, ESRP1, CDH23, CLPP, SLC17A8, PPIP5K2, BSND, WHRN, PAX3, SLC26A4, SLC22A4, METTL13, SIX1, SERPINB6, SIX5, PDZD7, TPRN, RDX, SPNS2, MARVELD2, PDE1C, LARS2, EDNRB, ERAL1, ACTG1, COL11A2, GAB1, HGF, TCOF1, MCM2, CRYM, ESRRB, MYO7A, TNC, LHFPL5, MPZL2, GPSM2, EDN3, TRRAP, TJP2, RIPOR2, SLC12A2, SCD5, DIAPH3, COL4A6, SNAI2, CLDN9, GRHL2, MYH14, STRC, OTOG, CEACAM16, PRPS1, TBC1D24, ADGRV1, DMXL2, POLR1D, SLC26A5, KCNQ4, LRTOMT, HSD17B4, WFS1, COL11A1, CLRN1, S1PR2, SEMA3E, KITLG, WBP2, GRAP, P2RX2, GIPC3, PCDH15, LOXHD1, CDC14A, OTOA, HARS2, MYO15A, TMEM132E, PNPT1, NLRP3, CLDN14, DCDC2, OTOF, CLIC5, KARS1, KCNE1, IFNLR1, COCH, TRIOBP, FOXI1, ILDR1, HARS1, CD164, MYO3A, AIFM1, GSDME, MYH9, PLS1, TECTA, COL2A1, COL4A4, MSRB3, MAP1B, GJB2, EYA1, DIABLO, TWNK, SYNE4, ADCY1, EYA4
